Paper: PMC11006186
Gene lists read by software from the paper's tables and supplementary files (Rummagene). Names were converted to human gene symbols, whatever the organism studied; row order is not kept.

Column: pone.0298808.s004.xlsx-gen_order-Supp_heatmap_gene; pone.0298808.s004.xlsx-gen_order-Fig3_heatmap_gene
Genes (290): ACTA2 ACY3 ADAM17 ADAM19 ADAMTS9 ADPRH AGR2 AIDA AK3 AKR1A1 AKR7A3 ALKBH7 ANKDD1A AP3M2 APOBEC3F APOBEC3G ARF6 ARHGAP23 ARHGAP6 ARL15 ARL4D ATP7B ATP8B1 AUH AZI2 BAX BCAS3 BCL2L14 BCL7C BIN3 BLNK BNIP2 BPHL BST2 BTG2 BTNL8 BUB3 C2CD4B C2orf72 C3 C6orf120 C9orf152 CA2 CAMK1D CAPS2 CAPZA2 CASK CASZ1 CCDC152 CD164 CD44 CDK2 CDK4 CDR2L CEBPB CHP1 CHST11 CHST6 CLIC2 CLMB CMTM3 COMMD6 CORO1C CPQ CRABP2 CRADD CYB561D2 CYSTM1 CYTIP DAZAP2 DCBLD2 DDB2 DDC DDIT4L DECR2 DEGS2 DENND4C DERL1 DIDO1 DNAL1 DOK4 DRAP1 DSE E2F6 ECHDC2 EEF1A2 EEF1D EIF4E3 ELMO2 ENTPD7 EPHA7 EREG ETNK2 F8 FAM135A FAM171A1 FAM3B FAM8A1 FBXO27 FBXO41 FCGRT FCHO2 FKBP11 FMO5 FUBP1 FUT4 FYRD1 FYTTD1 GALNT1 GALNT14 GAS6 GATA3 GATA6 GDAP1 GJB6 GJC1 GLIS3 GMDS GNG4 GNL1 GOLM1 GPR35 GSTM4 HEMK1 HERC5 HGD HIF1AN HIGD1A HOMER3 HOXB9 HOXC11 HSBP1L1 HTR2B IFT80 IFT88 IGBP1 IGFBP7 INTS10 IQGAP2 ISG15 LDHD LEMD3 LGALS1 LTBP3 MAN2A2 MAPK12 MED11 MED17 MED29 MFAP3L MLF1 MLLT11 MOB3B MPND MPST MRPL54 NCKAP1 NDRG4 NEK6 NES NGRN NIN NLRX1 NOD2 NOSTRIN NPHP1 NR0B2 NUCKS1 NUDT12 NVL NXPE3 OSR2 OXR1 PAFAH2 PAX6 PCCA PCGF3 PCOLCE2 PDE9A PEA15 PGPEP1 PIP5K1A PIWIL4 PKDCC PLAT PLEKHJ1 PLEKHO2 PLXNA2 PMPCB PNRC2 POLR2K PPFIBP2 PPP1CB PPP1R18 PPP2R2C PRDM8 PRR3 PSMG4 PTGS2 PUF60 PYCR2 RALGPS1 RAVER2 REG1A RETSAT RILP RIMKLB RIPK3 RND2 RNF166 RNH1 RPL8 RPRD1B RPS27L RPS29 RPS6 RTCA SACK1E SAE1 SALL2 SAMD8 SEMA5A SERPINB1 SERPINH1 SH3BGRL2 SH3RF2 SHROOM3 SIAE SLC16A9 SLC17A5 SLC2A4RG SLC35B3 SLC35D2 SLC39A14 SLC40A1 SLC43A1 SLC4A1AP SMARCD3 SMPDL3A SPATA18 SPCS1 SPTLC2 SRP54 SRPX2 SSTR1 ST6GALNAC1 STAM2 STAT1 STMN3 STRA6 SUCLG2 SULT1C2 SYT1 SYT13 TAF9B TBC1D8B TDRKH TERF2IP TM4SF5 TMEM65 TMEM79 TMEM98 TNFRSF25 TNNT1 TRPC1 TST TTC7B UBL3 UBXN6 USH1C VGLL3 VILL VPS13D VPS37A VWA5A WDPCP WDR41 WNT10A ZBTB46 ZFPM1 ZMAT2 ZMAT3 ZNF311 ZNF34 ZNF365 ZNF567 ZNF594 ZNF606 ZNF623 ZNF680
